Paper: PMC11225361
Source: Rummagene, which extracts columns of genes from supplementary tables. Genes are given as human symbols even where the study used another organism, and not in the table's order.

Column: mmc2.xlsx-Sheet1-Epithelial_genes
Genes (168): ABCC3, ADAP1, ADGRG1, ADIRF, AGR2, ALDH3B2, ALOX5, ANK3, ANXA4, ANXA9, AP1M2, AQP3, ARAP2, AREG, ARHGAP8, ARHGDIB, ARHGEF5, ATP1B1, ATP2C2, B3GNT3, BIK, BLNK, BSPRY, C1orf116, CAMK2N1, CAPN1, CBLC, CD46, CD9, CDC50B, CDH1, CDH3, CDS1, CEACAM1, CEACAM6, CKMT1A, CLDN4, CLDN7, CNKSR1, COMT, CTSH, CYB561, CYP4F3, DDR1, DENND2D, DSC2, DSP, DTX4, EHF, ELF3, ELMO3, EPCAM, EPHA1, EPN3, EPS8L1, EPS8L2, ERBB2, ERBB3, ERMP1, ESRP1, ESRP2, EVPL, EXPH5, F11R, FA2H, FBP1, FOXA1, FXYD3, GALNT3, GPX2, GRB7, GRHL2, HES1, HNMT, HPGD, ICA1, IL1RN, IL20RA, INAVA, IRF6, ITGB4, ITGB6, JUP, KCNK1, KLF5, KLK6, KRT15, KRT18, KRT19, KRT7, KRT8, LAD1, LCN2, LLGL2, LSR, LY75, MALL, MANSC1, MAP7, MAPK13, MGST2, MISP, MPZL2, MST1R, MTUS1, MYH14, MYO1D, MYO5C, MYO6, NHERF1, OAS1, OCLN, OVOL2, PERP, PGCKA1, PKP3, PLS1, PLXNB2, POF1B, PPFIBP2, PPL, PRSS8, PTK6, PYCARD, RAB11FIP1, RAB20, RAB25, RABGAP1L, RBM47, RHOD, S100A14, S100P, SCEL, SCNN1A, SDC1, SERINC5, SFN, SH2D3A, SH3YL1, SHANK2, SLC37A1, SLPI, SORL1, SPINT1, SPINT2, SSH3, ST14, STAP2, SYNGR2, TACSTD2, TGFA, TJP2, TMC6, TMPRSS2, TMPRSS4, TNFSF13, TOB1, TOX3, TRIM31, TSPAN1, TSPAN13, TSPAN15, TTC39A, UGT1A1, VAMP8, VGLL1, XBP1, ZNF165

Column: mmc2.xlsx-Sheet1-Mesenchymal_genes
Genes (48): AKAP12, ANK2, AP1S2, AXL, BAG2, CALD1, CAVIN1, CEP170, CHN1, COL5A2, DENND5A, EMP3, ETV1, FAM216A, FERMT2, FHL1, FSTL1, GFPT2, GJA1, GLYR1, LGALS1, LHFPL6, LOXL2, MAP1B, MSN, MXRA7, MYL9, P3H1, PMP22, POGLUT2, POPDC3, RECK, SACS, SERPINE1, SH2B3, SOAT1, SOBP, SPARC, SRPX, TGFB1I1, TMEFF1, TMEM158, TPM2, TRPC1, TUBA1A, TUBB6, VIM, ZEB1

Column: mmc2.xlsx-Sheet1-Luminal_genes
Genes (15): CX3CL1, ESR1, FOXA1, GATA3, GRM4, GRM8, KRT18, KRT8, MUC1, NCAM1, NMUR1, PGR, SLC39A6, TFF3, XBP1

Column: mmc2.xlsx-Sheet1-Basal_genes
Genes (16): ANLN, CCNE2, CDC7, CDCA7, CENPI, CENPK, CKS2, FABP7, KIF18A, KRT17, KRT5, KRT6A, KRT6B, LAMB1, MIA, STIL

Column: mmc2.xlsx-Sheet1-pEMT_genes
Genes (25): ACKR3, ACTN1, ANXA5, CAVIN3, CDH13, DHRS7, EMP3, IGFBP7, INHBA, ITGA5, ITGB1, ITGB6, LAMA3, LAMB3, LAMC2, MMP10, MMP2, P4HA2, PDPN, SEMA3C, SERPINE1, TGFBI, THBS1, TNC, VIM

Column: mmc2.xlsx-Sheet1-EMT_down
Genes (87): ABHD17C, ADAP1, ADIRF, ALCAM, AMIGO2, ANKRD28, ANXA6, AP1M2, AP1S3, ARHGAP8, CASZ1, CBLC, CCPG1, CD9, CDC50B, CDH1, CELSR2, CGN, CKMT1A, CRACDL, EPHA1, EPN3, EPS8L1, ERBB3, ERMP1, ESRP1, ESRP2, EVPL, FRAS1, FXYD3, GLRX, GPRC5A, GRHL2, KCNMA1, KRABD2, LLGL2, LPIN2, LRATD2, MAL2, MAP7, MAPK13, MARVELD2, MARVELD3, MBOAT1, MIOS, MREG, MST1R, MYO18A, MYO5B, NAV1, NBEAL2, NEDD4L, NPDC1, NXPE3, OAS3, OCLN, ORAI2, OVOL2, PCDH9, PGM3, PLEKHH1, PPP1R3C, PRAG1, PRRG4, RABGGTA, RAPGEFL1, RASSF8, RDH13, RPS6KA1, S100A14, SH2D3A, SHISA9, SKIL, SLC1A4, SLC27A3, SPOCD1, SQOR, SRGAP3, STOM, SYNGR2, TBX3, TMC4, TMEM238, TMEM263, TSPAN1, UGDH, ZCCHC2

Column: mmc2.xlsx-Sheet1-EMT_partial
Genes (79): ABCA12, ADGRF1, ANGPT1, ANGPTL4, ANXA3, AVPI1, B3GNT3, C1orf116, CALU, CCNA1, CDC42BPG, CLDN1, CLDN4, CREB3L2, CRYBG2, CTSV, CXCL16, DLK2, DSC2, EPCAM, EPGN, EPHB2, EPPK1, ERVMER34-1, EVA1C, FBLN5, FGFBP1, FJX1, FOXC2, GALNT18, GDF11, GFOD1, GLIPR2, GRAMD2A, GRB10, HR, IL17RE, IMPA2, JAG2, KDF1, KLK5, KRT16, KRT6B, LAD1, MARCKSL1, METRNL, MROH6, MT1E, MTARC1, PHTF1, PID1, PKP3, PLOD2, POPDC1, PROM2, PTGFR, RAB25, RTKN, S100A2, SAA1, SDR42E1, SFN, SIK1, SKP2, SLC6A11, SNAI1, SOX15, ST14, STK38L, TACSTD2, TFPI, TGM1, TMEM45A, TMEM79, TRIM29, TWIST1, UNC13D, VASN, WNT5B

Column: mmc2.xlsx-Sheet1-EMT_up
Genes (94): ABLIM1, ADAM19, ADAMTS6, ADAMTS7, ARAP2, AZIN2, C6orf132, CADM3, CAPN5, CAVIN2, CCN1, CCN2, CDH2, CNTNAP1, COL1A1, COL1A2, COL4A1, COL4A2, COL5A2, COL8A1, CPM, CSF1, DAB2, DGKI, DLC1, DOCK10, DUSP1, ELK3, EML1, FBLN1, FBN1, FERMT2, FGF2, GFPT2, GLIS3, GYPC, HMOX1, IFI30, IGFBP4, IGFBP7, IKBIP, INSYN2B, ITGA5, ITGB3, KDELR3, KRT15, LBH, LIFR, LMCD1, MAP1B, MBP, MMP19, MYL9, NBL1, NECTIN3, NREP, NRP1, NRP2, P4HA3, PDGFC, PGM2L1, PLPP3, PRKCA, PTAFR, RAPGEF5, RECK, RGL1, RPS6KA2, RUNX2, SACK1B, SEPTIN6, SERPINE1, SHISAL1, SLC26A2, SNED1, SORL1, SPOCK1, SPTBN2, SRGN, SRPX, ST3GAL2, STX2, SYDE1, SYNE1, TBX18, TRAM2, VIM, VSIR, WIPF1, WNT5A, ZCCHC24, ZEB1, ZEB2, ZNF469
